Gene lists read by software from the paper's tables and supplementary files (Rummagene). Names were converted to human gene symbols, whatever the organism studied; row order is not kept.

Genes (90): ACO2, ACVR1C, ADAM8, AJAP1, AKAP8, AMZ1, ANKRD11, ANXA3, AP3D1, AVL9, B4GALNT1, BIN1, BLMH, BRD9, C2orf42, CADM1, CBARP, CCDC124, CCNL1, CDIP1, CIT, CP, CPNE7, CTTNBP2, DCAKD, DGKQ, DIDO1, DST, EEF2K, ELF2, FGFR1OP2, GNA11, GPR39, GSC2, HDAC4, HPCA, IFT52, IQSEC1, KATNB1, KATNIP, LMF1, LRSAM1, MAST4, MCF2L, MGMT, MRPL23, MTIF2, MYO15A, NDOR1, NLRC5, NR2F2, NRCAM, PARP3, PC, PLD2, PPM1J, PRDM15, PTGER1, RAB40C, RAI1, RETREG3, RIMS2, RNF34, RRM2B, SAMD4A, SCGB3A1, SHISA9, SKA1, SLC16A3, SLC25A19, SLC35G2, SPECC1, TBC1D16, TECPR1, THOP1, TMEM259, TNFAIP2, TRIM26, TRIP10, TSC2, USP36, VAT1L, VPS51, WLS, XKR8, ZCWPW2, ZFPM1, ZNF444, ZNF785, ZSWIM9
Column: pone.0321736.s006.csv--gene

Genes (91): ACO2, ACVR1C, ADAM8, AJAP1, AKAP8, AMZ1, ANKRD11, ANXA3, AP3D1, AVL9, B4GALNT1, BIN1, BLMH, BRD9, C2orf42, CADM1, CBARP, CCDC124, CCNL1, CDIP1, CIT, CP, CPNE7, CTTNBP2, DCAKD, DGKQ, DIDO1, DST, EEF2K, ELF2, EPPK1, FGFR1OP2, GNA11, GPR39, GSC2, HDAC4, HPCA, IFT52, IQSEC1, KATNB1, KATNIP, LMF1, LRSAM1, MAST4, MCF2L, MGMT, MRPL23, MTIF2, MYO15A, NDOR1, NLRC5, NR2F2, NRCAM, PARP3, PC, PLD2, PPM1J, PRDM15, PTGER1, RAB40C, RAI1, RETREG3, RIMS2, RNF34, RRM2B, SAMD4A, SCGB3A1, SHISA9, SKA1, SLC16A3, SLC25A19, SLC35G2, SPECC1, TBC1D16, TECPR1, THOP1, TMEM259, TNFAIP2, TRIM26, TRIP10, TSC2, USP36, VAT1L, VPS51, WLS, XKR8, ZCWPW2, ZFPM1, ZNF444, ZNF785, ZSWIM9
Column: pone.0321736.s006.csv--gene_name

Genes (130): ABHD18, ABHD5, ACO2, ACVR1C, ADAM8, AJAP1, AK6, AKAP8, AMZ1, ANGPT2, ANKRD11, ANO10, ANXA3, AP3D1, AP5B1, APIP, ARCN1, AVL9, B4GALNT1, BIN1, BLMH, BRD9, C2orf42, CADM1, CBARP, CCDC124, CCNL1, CDIP1, CHRD, CIT, CORO1A, CP, CPNE7, CTTNBP2, DCAKD, DGKQ, DIDO1, DST, EEF2K, EIF2B5, ELF2, ENTPD4, ERH, FDX2, FGFR1OP2, FMNL1, GAPDHS, GMPR2, GNA11, GPR39, GSC2, HDAC4, HEXIM2, HPCA, IFT140, IFT46, IFT52, IGF2R, IQSEC1, JDP2, KATNB1, KATNIP, LMF1, LOXL2, LRSAM1, MAST4, MCF2L, MCM7, MCPH1, MFSD8, MGMT, MRPL23, MTIF2, MYO15A, NDOR1, NEDD8, NLRC5, NOL4, NR2F2, NRCAM, NXPH3, PARP3, PC, PDHX, PLD2, PPM1J, PRDM15, PTGER1, RAB40C, RAD17, RAI1, RETREG3, RIMS2, RNF34, RPL26L1, RRM2B, SAMD4A, SCGB3A1, SHISA9, SKA1, SLC16A3, SLC25A19, SLC35G2, SLC39A9, SORBS3, SPECC1, TBC1D16, TCF25, TECPR1, THOP1, TMEM204, TMEM259, TNFAIP2, TRIM26, TRIP10, TSC2, TSPEAR, USP36, VAT1L, VPS51, WDR81, WLS, XKR8, ZCWPW2, ZFPM1, ZGLP1, ZNF444, ZNF480, ZNF785, ZSWIM9
Column: pone.0321736.s007.csv--Gene; pone.0321736.s007.csv--Gene_name

Paper: PMC12026916
